Paper: PMC2897809
Source: Rummagene, which extracts columns of genes from supplementary tables. Genes are given as human symbols even where the study used another organism, and not in the table's order.

Column: 1471-2164-11-358.nxml--Gene_Symbol
Caption: Using GeneSpring GX 7.3.1 software, **2**  Genes showing the highest fold-changes between positive and negative sorted cellsMMP1MMP3CCL5CCL3ROCK1GREM1ACTN2FBXO32MGST1EVI2BLRRFIP1SFTPCC9orf100LIPETERTMTERFD3KIAA0802SLC1A3NDE1
Genes (19): ACTN2, ARHGEF39, CCL3, CCL5, EVI2B, FBXO32, GREM1, LIPE, LRRFIP1, MGST1, MMP1, MMP3, MTCL1, MTERF2, NDE1, ROCK1, SFTPC, SLC1A3, TERT
